Source: Rummagene, which extracts columns of genes from supplementary tables. Genes are given as human symbols even where the study used another organism, and not in the table's order.

Genes (20): SEMA3A SEMA3B SEMA3C SEMA3D SEMA3E SEMA3F SEMA3G SEMA4A SEMA4B SEMA4C SEMA4D SEMA4F SEMA4G SEMA5A SEMA5B SEMA6A SEMA6B SEMA6C SEMA6D SEMA7A
Column: fimmu-07-00558.nxml--Gene_symbol
Caption: tonsillectomy as part of a study on B-cell responses to corticosteroids following exposure to Th**2**  Differential expression of Semaphorin family membersSEMA4CSEMA4BSEMA4DSEMA7ASEMA4ASEMA6ASEMA4FSEMA6BSEMA5BSEMA3ASEMA3CSEMA6DSEMA3DSEMA6CSEMA3BSEMA3FSEMA5ASEMA3ESEMA4GSEMA3G

Paper: PMC5141245
